Paper: PMC8162615
Gene lists read by software from the paper's tables and supplementary files (Rummagene). Names were converted to human gene symbols, whatever the organism studied; row order is not kept.

Column: JVIM-35-1218.nxml--Mutation
Caption: and genetic tests are only available for a handful of canine movement disorders (Table **6**)  Known genetic mutations for canine movement disordersSERAC1BCANPIGNPCK2CLCN‐1KCNJ10EPM2ARSG, PPT1, TPP1/CLN2, CLN5, CLN6, CLN8, CTSD, ATP13A2, MFSD8SLC6A5
Genes (7): BCAN, EPM2A, KCNJ10, PCK2, PIGN, SERAC1, SLC6A5
